Paper: PMC12328719
Gene lists read by software from the paper's tables and supplementary files (Rummagene). Names were converted to human gene symbols, whatever the organism studied; row order is not kept.

Column: 41598_2025_Article_14777.nxml-Table_2-Genes
Genes (10): ACTB, ATF3, CALR, CD63, HMGB1, HSPA1A, HSPA6, POLR2A, TBP, TRAP1
